Paper: PMC12530351
Gene lists read by software from the paper's tables and supplementary files (Rummagene). Names were converted to human gene symbols, whatever the organism studied; row order is not kept.

Column: PD-45-1391.nxml-TABLE_3-Gene
Genes (15): FGFR2 IGF2 COL4A1 EGR1 FGF1 PGR FGFR1 EGR2 VEGFA TGFB1 IGF1 PDGFRA EGFR NOTCH1 TGFA

Column: PD-45-1391-s001.docx-0-
Genes (16): EGF VEGFA FGF1 PGR IGF1 NOTCH1 EGR1 SDHA IGF2 PDGFRA TGFB1 FGFR1 TGFA FGFR2 COL4A1 GAPDH
